Paper: PMC7901573
Gene lists read by software from the paper's tables and supplementary files (Rummagene). Names were converted to human gene symbols, whatever the organism studied; row order is not kept.

Column: Data_Sheet_1.DOCX-0-Set
Caption: NiO-NP + 100 μM cPTIO + 0.4 mM EMS + 10 mM sodium pyruvate (**Supplementary Table 1**)  Click here for additional data file
Genes (9): C2 C3 C4A C5 C6 C7 CD1A CD4 SLC25A5
